Paper: PMC13601600
Source: Rummagene, which extracts columns of genes from supplementary tables. Genes are given as human symbols even where the study used another organism, and not in the table's order.

Column: 44319_2026_867_MOESM2_ESM.xlsx-APEX2-NES-Name
Genes (30): APOL4, NPR2, ZNF808, SMIM24, LRRC46, TRPC1, ZNF732, TM4SF18, MTM1, NT5DC3, ZNF432, ZNF587B, MTMR11, ZNF573, CLEC18C, ZNF79, ZNF488, SERHL2, ZNF479, ZNF341, AGXT, SERTAD1, SLC38A11, ZFP69B, PEX11G, TBX19, ZNF221, USP18, LSP1, CD207

Column: 44319_2026_867_MOESM2_ESM.xlsx-APEX2-RAB5A-Name
Genes (1333): HMGXB3, DUT, CEBPG, PKN1, FBH1, ANO6, CRYL1, FZR1, MMP28, IPPK, CHUK, ZNF416, ZNF606, MAP3K4, DKK3, MKRN1, PCYT2, MAPK8, GATM, MAGED4B, NRGN, TOP1MT, B3GALT4, ATP1B1, CROCC, NSD3, CHRDL1, ZDHHC24, PXDN, SRD5A1, ELAC2, FLOT1, PTK2B, CIZ1, TP53I13, BCL7A, MZT2B, ACTN1, MVB12A, LRWD1, POM121, HSPBP1, PUSL1, C6orf47, CCDC106, EHD3, ATP6AP1, PROSER1, SCAND1, IGSF9, SLC19A1, POLDIP2, CHPF2, PREB, SLC25A39, UQCRFS1, CCDC74B, CLCN7, CCDC74A, MICU2, MYO5C, KCTD5, PPP1R12B, TP53I11, STIM1, LZTS2, ZKSCAN7, C15orf61, PPP2CA, EMILIN1, ENDOD1, SYNGR3, USF2, DUSP4, D2HGDH, COMTD1, ARB2A, SCD5, ENGASE, PLPP3, DOC2A, RAB40B, MORN1, AKIRIN2, SLC27A1, TACO1, TMEM250, ZFP41, PLEKHG4, KANK2, TOR2A, DYRK3, CCDC146, ZDHHC16, VAPA, OLFM2, AFF4, SOCS2, TNFRSF1A, ATE1, SRRD, TSEN54, CYC1, RANBP1, COX5A, HACE1, CDKN2A, SNX21, LZTR1, PID1, REX1BD, ENG, NDST1, LRRFIP1, EIF2AK4, KCTD13, TEDC1, SIAH1, HK2, PODXL2, EPDR1, MRPS34, AMDHD2, PACSIN3, GRB2, MAU2, FBXW2, RUBCN, NT5C, SNF8, AK3, PYGO2, ZDHHC3, DUSP28, SMAP1, PHYKPL, GOLIM4, SMAP2, USP38, SMYD2, YKT6, SREBF1, HSD11B1L, BTBD9, TMEM183A, TIMM29, YWHAQ, SPSB4, SETD3, TOR1B, FBXO10, FLG2, TMED3, C22orf39, BTAF1, PCDHB4, CCZ1B, ELL, TSPYL2, PPP1R16A, NLN, LARP6, GUK1, UBE2G1, SURF6, ITM2B, EIF2AK1, MRI1, ST3GAL4, DNAJC30, ATF3, METTL26, FBXO46, RPIA, MCU, IER2, GPN2, UAP1, ZNF524, PDIA5, PPM1G, APOA1, MOGS, SLMAP, ZNHIT2, CD83, NACAD, TNFRSF21, C1orf122, HOMER3, FAM110B, ZBTB1, SUMO3, SAFB, UBE2S, TSKU, RGS19, ZC3H6, STXBP1, PPP1R26, RPUSD1, CAMK1, ACSF3, MAP1LC3B, APBA2, ZNF354A, SCAP, RAC3, POLE4, ADAT3, SAMD4B, RRAS, ANXA11, ZDHHC1, FGFR4, SLC39A13, HPS3, NGB, ARPC2, STUB1, MAP1LC3B2, ZNF512B, CELF1, PLPPR2, CAPN7, RNASET2, AUH, HECTD3, NIPA2, PLAGL1, PDPK1, SDHAF1, TMEM52, TPCN2, SLC43A2, AACS, ZNF580, AKAP8L, TMEM260, UVRAG, DIP2C, RHEB, ZNF688, SLC16A2, GRK4, HPDL, RPL13, TRIM4, NBPF3, NOX4, ULK3, R3HDM4, ZNF747, TMEM130, AHCTF1, CEP131, TOB2, ARHGAP22, GDF15, SNAPC2, RC3H2, HDAC5, GUCD1, ORAI3, MYDGF, VAT1L, ZNF536, WDSUB1, WDR86, SRD5A3, FBXW11, ERGIC1, LHFPL6, CHERP, TLCD1, PEX10, JSRP1, OXLD1, INTS8, HOXC9, EXT2, NINJ1, CRMP1, ARPC5L, MGAT1, MZF1, ZNF213, EZH2, KLC2, PSKH1, TNFRSF10D, TRIL, PSMD3, SHISA5, NBEAL2, LRRC45, SLC35B2, NCOA5, NT5C1A, GNAO1, TRIM27, RPS2, C1orf198, TP53RK, NSUN7, FEZ1, SMARCD1, PPP1CC, MTRF1L, COG1, YJEFN3, MSRB2, PHKA1, HOXC6, PCDHB6, SACK1D, NOMO2, DIP2A, FHL1, MEF2A, LACTB, AP2A2, ZNF174, SRP68, NBPF1, DUS3L, REEP6, TMEM54, DLK1, MRGBP, SLC9D1, DMPK, PLEKHG2, KDM4C, JUP, HOOK3, KDM6B, TPM1, SMPD2, VGLL4, GALNT2, CHRNB4, PDIA3, HSPB1, RNF122, EEF1D, REM2, NSUN2, RBL2, FGD6, ATG3, RAMP2, COL6A2, TCERG1, MAP3K20, MYO1B, ALDH1A3, NUP50, SERPINE2, GRM8, PRDM4, UBE2F, KCNH2, SPPL2A, NFKBID, EGLN3, NAT16, MYLIP, CTBS, TM6SF2, HMGN1, RIN1, FJX1, RAB2A, SPATA6, PFKFB3, CRY2, ME1, NOP14, TRIB3, NOP53, CDC16, CLDN5, EEF2K, ISOC1, SENP3, USP6NL, TERF2IP, TCP11L1, SIRT7, MRPS26, ADAMTS1, AGGF1, WDFY2, EIF5A, ELF4, FBXO9, ETNK2, TICRR, TSEN15, CDIPT, MZT2A, SMARCA4, ADI1, AKR1E2, TSPOAP1, ROCK1, CAMKK2, FAM3C, RBM14, FADS3, LYSMD4, GPSM1, NCK2, VPS51, CCNQ, YWHAB, TOLLIP, LAGE3, PIP5K1C, CAPN5, SSBP4, GOLGA6L9, HNRNPM, FAAP100, INSIG1, DHRS13, ATAD2B, PNKP, VAT1, SPATA2L, ZC3HAV1L, ATP1B3, MOK, CLTA, RXYLT1, NOTCH4, NCKIPSD, PFKL, REV1, ZNF263, MCUR1, BTG3, FADS1, CNRIP1, TEAD4, CTHRC1, PCDHB9, TMEM123, ZC3H3, SMG5, SRRM3, SNRNP70, CCDC112, PLPP6, VIM, TRMT44, SLAIN2, OSBPL5, HSBP1L1, BICD1, E4F1, ALK, ANKS3, XPOT, DHCR24, MYRIP, ZNF74, ZNF354C, NSMCE4A, AXIN2, LRRC61, ELOVL4, COG8, CPTP, ANTXR2, TP53INP1, PLEKHF1, TMEM175, ZNF696, NCBP2AS2, C19orf12, POMGNT2, ANKRD52, CRHBP, F2R, WASF1, ARL2BP, BORCS6, KCTD15, CHST8, RFK, KAT8, MMP11, ABHD8, SIPA1, EFEMP2, TSEN34, RER1, TM7SF2, SNCB, MED16, PRELID1, GPHN, LTBP4, LGR5, NEK4, PTPMT1, MCOLN1, IRF2BP1, ST6GALNAC5, ACSS2, LRFN1, RAB32, COMMD7, PCBP4, INTS1, RPP38, ILKAP, PRADC1, C5orf24, TRMT2A, NTAN1, FXN, PHRF1, KDELR2, TRPC4AP, QSOX1, CLCN2, HDGFL2, OVCA2, C3orf18, NOTCH2, SART1, NCOR1, TUBB4A, RGS7, SORL1, HOOK2, SPG7, SLC19A2, PPP1R16B, RABEP1, TMEM243, LDLRAP1, GNG4, RCN1, BAG1, CD47, STRIP1, LMTK2, TAF5, TTBK2, ARHGEF26, CCNJ, FBXW5, TOMM70, PCED1A, SNX7, GATA3, CXorf38, LHFPL2, PPP3CC, RRBP1, FNTA, LIMD2, MPST, CHRNA7, AP1M1, PEX7, IKBKG, SLC9B2, STK25, NLRX1, TMEM132A, DDHD2, RB1, DDX28, PHTF1, AMH, NOM1, TTC9B, LRFN4, AFG3L2, SLC25A51, GALNS, TSC22D2, EID2B, DESI2, MYBL1, RELT, PIGQ, PLA2G12A, LONP1, HSF1, PPM1D, PCDHAC2, PRELID2, CLIC3, MAGI1, TDRD7, RAB40C, DAPK3, OSBP2, OSBPL8, NCLN, ANKRD34A, GGA2, SOCS5, S1PR3, SORBS3, SDC2, TMEM198, HNRNPU, B4GALNT1, SMARCC1, TSLIG3C, VAPB, BOC, CCDC6, GLT8D2, FLII, NAGPA, FOXRED2, IMPDH1, MICALL2, CEP78, YPEL2, MRPS2, POLR2D, RBM17, TPST1, GADD45GIP1, PVR, ZDHHC20, DRGX, PIGW, VCP, SLC1A5, NAF1, MSH6, RPRM, SERP2, TBC1D10A, RHOT1, JTB, NDUFAF6, HOXD3, TTLL7, JMJD8, STRADB, FLYWCH1, PPM1B, NFKBIE, RTF1, KMT5A, HPS6, MTMR14, PHF13, GPC2, RRP1B, DLL3, RNF175, BOD1, RAVER1, IGSF9B, HYAL2, NAA10, TXNRD2, TMEM214, HMG20B, VAX2, RIPOR1, SLC35E2B, HP1BP3, GTPBP3, RNASEH2B, MCUB, VAC14, ARMC5, ARHGAP17, TBC1D10B, CSNK1G2, SETD6, UBQLN1, RAB4A, KDM4B, BIN1, HNRNPA0, TRIR, LEMD2, MFSD6, CERS4, ANKRD18B, GPR176, FBXO17, SYNGR2, CMTM7, ME2, APLP2, RNF10, DHX34, MPG, ATP2B1, GLT8D1, NFKBIB, FKBP9, HIBADH, MEN1, ARHGEF40, SUGP2, FOXM1, EPAS1, CAPRIN1, RASL11B, FRMD8, SLC39A14, PKMYT1, TMEM147, POU3F3, HR, CLBA1, TECPR2, CHTF18, PRR7, TBCEL, UBTD1, CHIC2, CCNL2, SUDS3, TNFRSF25, CARMIL3, DESI1, PNPLA2, SLC25A29, CD248, FERMT2, YDJC, C1orf35, XBP1, BMPR1A, LRRC8C, ORAI1, PAXX, PRPSAP1, AGTPBP1, TCEA2, HEXB, OGFR, ARF5, RP9, EDEM3, ARHGAP10, FADD, OXSR1, OPA3, EIF3F, ABCD1, PYURF, FASN, KCNG1, SPATC1L, ZNF423, PGS1, EEFSEC, NT5C3B, LYPD6, ADAMTS7, PCDHB14, GPR37, APOA2, LRATD1, SREBF2, TMEM134, SMC4, P4HB, ARGLU1, SEC24D, PFN1, PLPP1, MRPL23, LCORL, DEK, MFGE8, UBQLN2, DOCK4, UBE2J1, CENPA, MAOB, IMP3, FAM219B, TNFRSF12A, SMARCA5, CDC50A, ABHD17A, CRAT, CPXM1, MCCC2, SURF1, TRIM44, RPP25, SMPD3, RBFA, PLAGL2, MRPL4, RDX, SLC36A4, ABHD3, FPGS, MACO1, ALCAM, ERRFI1, PPP2R5B, ARHGAP28, ZNF764, ZNF219, TAF1C, MCAT, GCFC2, NOA1, TMEM160, MAPKAP1, BTBD2, ZNF792, RAI1, AGPS, PML, CERCAM, NOMO1, MARK2, STX6, ITGB1, ABHD6, DEDD2, TONSL, REXO4, ASAP3, CCDC85B, INPP5K, USP28, ACTR3B, B4GALT7, TPM4, IL17RD, PHF7, PPP2R5D, CCNI, GPRC5B, PLD6, PAQR4, APP, FAAP20, SEMA4F, CHRNB2, DGCR6L, SHISA4, RING1, PCDHB3, CHPF, RCE1, CCSER2, UHRF1, MSX2, LRPPRC, C8orf58, STK11, MAN2B1, CYBA, PAIP1, ANKRD36, DOHH, ZBTB24, SERPINH1, EFNB1, GPR3, BST1, ACAP2, CEP120, ZSCAN18, MIB2, WIPI1, GRM7, AGFG2, SLC22A5, ZNF428, SEMA5B, LRP10, TBC1D16, SYK, TFG, ZNF511, SESN2, LHPP, RNF149, CRELD2, AP3B2, FBXO7, OGFOD3, N4BP2, NFKBIA, SUMF1, SMCO4, BTBD1, NFATC3, IRF7, TOR3A, YTHDC1, TMPO, RALY, TLN1, SLC38A10, EFCAB14, ITPRID2, MDFI, IL17RC, KATNAL2, OSTM1, HERPUD2, HIP1R, TIAM2, FKBP1B, PAK4, NMU, TBC1D20, THEM6, HSPA12A, DPP7, GADD45G, TUSC2, NDFIP1, DEAF1, RNF130, CDK9, FOXJ3, EIF4A3, MXRA8, SNX3, SLC43A1, SH3BP5L, MAP10, PRR36, TIGD2, NOC4L, LEMD3, ASB6, NCAM2, ACADVL, CARD9, TOPBP1, STARD10, SRPX, ENOPH1, POLR3D, SERINC2, DGAT2, GMDS, RNF212, PTBP1, PTPRS, FCSK, INTS5, ZNF76, IDH2, F12, RB1CC1, KLHDC2, TBC1D9B, SCRN1, SPG21, SRSF2, SERP1, IQCE, PRSS27, ACAA1, ENOX1, CST3, LHFPL3, UNC119B, PTGER2, PAQR8, TUBB2A, OSBPL3, FBXO34, PHF1, PRKCI, CAND2, TYMS, ACOT1, NIPSNAP2, PAM, YIPF4, SCARB1, CLPTM1, CC2D1A, ACSL1, RSAD1, MTA2, MAST1, FTH1, USP14, FBXL20, UBE2D4, SLC39A8, REEP4, MAP1S, SLC22A17, HAND1, DUSP23, NUDT16L1, VASP, TMEM179, EIF5AL1, SMARCB1, SLC4A3, HS3ST2, KIF21A, TRABD, NAB2, RELL2, GALC, TSSK6, RNF166, UBE2J2, MUS81, EEA1, INF2, CDC42EP3, FN3K, VSTM4, B4GALT1, TRADD, ZNF837, FKBP4, PIAS4, C6orf120, PAK2, VANGL1, ACOT2, UNC119, MRPL41, FAM91A1, CCDC9, HBEGF, SHARPIN, CARD19, EPB41, FBLN2, FNBP4, NMB, RAB5IF, BRPF1, SH3GLB1, PTPRN, CLASRP, ALG2, ACSL3, MAP1LC3A, ALDH2, CHST12, CILP2, SLC30A5, ADIPOR1, MON1A, GALNT14, INTS10, NOL7, IFRD2, PARP16, PITHD1, CTNNAL1, E2F4, RECK, SURF4, EMB, AKR7A2, NTRK1, PELI1, DCST1, WAPL, NDUFAF8, SYT5, B3GNT9, OCEL1, EFR3A, UBE3A, DTNB, NECTIN2, POLG, SFMBT1, UNC93B1, TRAP1, HECTD2, LRRFIP2, SLC38A3, GADD45A, GAMT, SQSTM1, PCBP3, SH3TC1, ARSD, DPH7, SYT9, SLC52A2, STK10, TUSC3, SLC33A2, ACHE, BRAP, ADPGK, FECH, POFUT2, SDF2L1, ZC3H18, UROS, ACTR5, TNKS, DPP9, CTPS2, DENND6B, DPH1, SENP6, CFD, ZNF335, FCN2, EML3, PDGFD, C1orf115, PTPDC1, JUN, ABHD14A, EI24, IL20RA, MGRN1, VPS4A, SLC25A16, ISCU, FAM163A, KLHL26, GTF3A, TELO2, LRCH4, PTTG1IP, NAP1L3, LKAAEAR1, HAGH, SPOCK1, CLN5, PIP4P1, PDLIM4, ADAM15, UFSP1, SEPHS2, PRAF2, TLX2, CNKSR3, PRXL2B, RWDD4, ANKLE1, RDH13, GNPTG, BCL2L12, GAK, DYRK1B, CNOT11, DAG1, LZTS1, NAA30, MGAT4B, PANX1, ORAI2, ZNF835, C18orf32, BRD3OS, SLC67A1, KLHL11, DR1, SHD, ZNF503, CKB, GUF1, AQP3, RMC1, LRFN2, LAYN, TIPE1, FAM171B, ARID5A, CACTIN, FBXL15, XPA, NET1, TMEM87B, TWSG1, ID1, ZNF414, PI4K2B, POMT2, CPSF4, UBE2D1, GTPBP1, TUBGCP3, EHD1, EHMT2, PPP4C, CEP55, RECQL4, SLC35E4, ZNF668, MAPRE3, ABCC4, LRP3, POMGNT1, WDR72, GPSM2, SLC25A22, DALRD3, CCZ1, CHRAC1, HPCAL4, SLC6A6, SLC16A9, SARAF, UNC13A, PCDHB10, MELTF, YPEL3, MCRIP2, RAB11FIP1, HDAC10, TBC1D14, GFRA3, TSPAN13, NHLRC2, POLR3H, ZNF672, MMD, KIF5B, HASPIN, FLNA, ITPRIP, PHETA1, P2RX6, ZBTB22, VASN, ALDH16A1, KDM5B, WDR47, OTULINL, POPDC1, GNA11, SH2D3C, SLC25A15, DIS3, PDIA6, ZNF444, NXT1, TRIP13, RPS6KC1, EMD, PTGES2, USP48, HTR1E, SEMA4B, ITPK1, SIGMAR1, ARVCF, GPAA1, CORO2A, FAM120AOS, PPP1R15A, TRIM8, JUNB, E2F7, DVL2, PRR16, PGRMC1, EPN2, ARHGAP29, SCAMP5, EDC4, COL4A1, SMKR1, EEPD1, NUDT14, CCDC142, OSBPL11, DSEL, CRKL, PGF, IL6ST, RASGRP2, ZPR1, TMEM263, HERC5, CFAP77, HACD1, SLC39A3, RBM42, AKT1S1, RRAGA, ASPH, AGPAT2, CNOT8, TBCD, SPATA20, SLC35G1, ARHGAP35, SRSF4, IDS, FSCN1, RNF115, ANP32B, PRSS23, IFT140, YTHDC2, UBE2E2, MIER2, ZNF514, ZFP28, LMNA, CEP85L, EHD4, MPZL1, CHKB, YEATS2, ITSN2, ASB13, HDAC3, TOP6BL, PLEC, SLC27A3, DENND6A, CPT2

Column: 44319_2026_867_MOESM2_ESM.xlsx-2xFYVE-APEX2-Name
Genes (1902): CRHBP, HDHD5, RFK, ACTR5, ZC3H18, CAPN2, ACTR3B, KCNK6, ATXN2L, FEZ1, FBXW5, CCZ1, SLC49A4, SPATA20, ANKRD36, SNX21, INTS1, KDM6B, CNOT3, SRRM2, SPC24, BCAR1, TCP11L1, PCYT2, EMID1, DENND6A, RHPN1, SCARF2, NOL9, TOR2A, SF1, MAP2K2, ANP32B, SIN3B, TMEM134, DGKZ, LHB, MGAT1, TMED7, MAPK8IP2, C2CD2L, ANKRD16, COLGALT1, SEMA4C, HTR1E, SNN, RNF149, PEX10, GET4, LRRC75B, ARRDC1, PPFIA3, RAMP2, SURF6, GAB2, RAB1B, ASIC3, MYRIP, TESK1, TOR1B, PPDPF, MCU, ZFHX2, HS3ST2, TMEM259, HNRNPAB, CNIH2, UHRF1, EVI5L, SRP68, LAGE3, C6orf120, FADD, WAPL, ABCA3, BCL7B, TRAPPC12, RPUSD1, PANK2, YKT6, NFATC4, PSKH1, RRP1B, C1QBP, SLC36A4, NOP53, NSMCE3, ATAD3B, AXIN2, SLAIN2, TMEM183A, TAF1C, RGP1, CRTAP, ZNF787, FKBP1A, SLC44A3, MARK4, SLIT1, HMG20B, VPS37D, ZNF213, SPG7, ARPC5L, B3GNT9, NT5C3B, FLNA, SLC25A23, ARVCF, TP53RK, TUSC1, ARB2A, CTHRC1, CAPN15, DENND1A, L1CAM, TMEM127, FOXRED2, SDK1, NAT16, RIN1, WIPI1, BEGAIN, SCAF4, SERPINH1, TRIM4, CENPB, GTPBP1, SPR, UBTD1, INSR, NHSL2, SPECC1L, TNIP2, LRRC8A, TNPO2, FNDC11, PRR16, SPATA6, TRIL, CNNM1, MBOAT7, SLC12A9, CCDC112, PCSK1N, PLEKHG4, KATNAL2, PIM1, CRTC3, FAM229A, PDXK, SNX9, CBLN4, MEF2D, FHOD1, LDLRAP1, B3GALNT2, TMEM184B, NUDT14, TMX4, EZH2, CCDC117, FAAH, VANGL1, JUND, PNPLA6, KCNH2, CCDC9, SEMA6A, GRSF1, STRN3, FBXO46, DDHD1, MYPOP, ATP1B1, TRAPPC9, ETV5, ZDHHC24, DLK1, LTBP3, CACNG8, RABEP1, ALYREF, MCUB, APP, PAQR6, C8orf58, BRAP, SUN2, CHPF, BTAF1, EMD, PTPN18, LARP6, GALC, PLBD2, RRBP1, STIM1, CTNNBIP1, CC2D1A, C19orf81, TLX2, ECEL1, BOD1, RAB32, PITPNM1, BAG1, PKN3, NFKBIE, NAV2, FEV, NUP50, SEMA5B, PCGF2, TRAF4, MEPCE, MAPK14, ZNF48, MRPS34, BRPF1, TMEM201, RIPOR1, SPPL2A, OSBP2, TRIP10, AP1S2, RAB23, MINK1, TEDC1, HR, ABHD14A, IFNGR2, REM2, INTS5, NCKAP5L, ZNF696, RALGPS1, SQSTM1, BASP1, APOA2, LZTR1, BIN1, MICU2, TMEM165, TMEM130, SLC6A2, ZPR1, ENG, BOP1, QSOX1, HP, GNG7, HDAC4, PRELID1, ADAMTS7, CCDC92B, PLPP6, TRAM2, CHPF2, AHCYL1, CLK2, RPTOR, BAALC, ASAP3, SRSF8, RELT, CDK5R2, SERINC2, ABCD1, LGR5, CEP78, PHF12, MICALL2, WDTC1, GRIK5, YPEL1, ACADVL, TNFRSF25, PAIP1, TLX1, HMGA1, FBF1, NT5C, COPRS, CISD3, C19orf12, NDFIP1, MAP1LC3B, PLPPR2, DLL3, ZNF316, ELF4, ARHGEF2, MYO1B, NUMBL, UNC93B1, RNASEH2B, BOK, IRF2BPL, SLC10A3, FMNL3, DIAPH1, KIAA0930, TBC1D14, TLE5, MACO1, MMP2, STK17A, NOM1, MAMDC4, PIP5K1C, NDUFAF8, TNIP1, MSANTD2, CLSTN1, EIF2AK1, DPYSL5, ZNF512B, PLCB3, ABHD17B, HNRNPL, VPS37C, LLGL2, PLEKHG2, PHF20L1, BRD4, NAA10, SMAP1, SUSD1, PLA2G12A, MMP11, CASKIN2, EFCAB14, ATN1, ULK3, GALNT2, PHOX2A, CAPNS1, JAK1, RIPK1, TICAM1, TPRA1, TTLL12, CCZ1B, PNPLA2, TNKS, DPH1, CELF3, SSBP3, IQCE, IQSEC1, C1orf198, GALNS, LAMA5, ZFP69, STAT5B, PDIA3, EHD4, MMP15, COMTD1, SMPD2, NTAN1, TGFBR3L, PTGIR, KCTD13, ADAT3, AKR1E2, PI4KA, PPP1R14B, MDFI, CCNL2, ZSCAN18, C2orf92, SMPD3, PHTF1, DCAF15, ZBTB22, CBX4, COQ2, ORAI1, TECPR2, MPG, LRRC61, ABHD12, CRKL, VEGFA, FNTA, FAM120AOS, KMT5C, RB1, GIGYF1, JUNB, MKI67, RAB40B, KHSRP, NFATC3, LRRFIP2, SH2D3C, GGA2, TMEM160, CAMK2G, MACROD1, SDHAF1, SIMC1, MAPK7, ANKLE1, TBC1D8, TRAP1, GBA2, EEPD1, CNTFR, YPEL3, SLC12A4, DONSON, BORCS6, ZNF444, SLC25A33, NPW, MIOS, WNT5B, CREG1, PTPRN, MVK, TLN2, AKAP8L, MAPK8IP1, LLGL1, ANKRD36C, OGFOD3, HDAC10, GRINA, DISP2, OTULINL, XBP1, E2F2, MAP1LC3B2, CCNJ, PREP, GNAI2, AP1B1, HSPB1, IER2, FZR1, AACS, BAMBI, SLC25A16, DAP, DPF1, PPP2CA, FAM168B, CSK, SREBF2, NCS1, NUDT19, POGLUT3, UBE2D4, CALM3, DOT1L, TBC1D9B, C12orf75, AXIN1, PRKACA, SPTBN2, INPPL1, AKR7A2, TMEM54, GTPBP3, RBM17, TIGD3, RANBP1, PPP6R1, KDELR2, RCCD1, PRPH, LURAP1, MARK3, RAB4A, LHPP, STX2, TYSND1, DRAP1, STRADB, RAB3A, NEURL4, CAND2, STX5, PLAGL1, JUN, HPS6, ECHDC3, ARID3A, SYDE1, MST1, GAL3ST4, MAZ, PYGO2, SUGP2, ANXA11, GLI4, EFNB3, SLC1A5, MLLT6, USP48, PATL1, MAPK8IP3, FNDC10, TRIM62, B4GALNT4, SAMD4B, SPOCK1, INSM2, SDF4, NBEAL2, RETREG1, NME4, PFKFB3, GIPC1, ARRB2, SLC25A10, BRF1, PAQR8, ATP1A1, MAP2K7, HES6, NOMO1, CHAF1A, NSMCE4A, FNDC4, CEP131, PI4K2B, IFFO1, DIPK1B, INPP1, VPS9D1, MCUR1, NEFH, HYAL2, APOA1, MID1IP1, MTRF1L, CCSER2, PRICKLE1, TBC1D20, RNF208, FBXL16, SRRD, RARA, HOXC9, NUDT8, PEX7, SLC1A1, SLC39A3, ALG2, ZDHHC16, PTPRF, STRIP1, MED25, COPZ2, MAST2, RGS7, ZNF496, SCARB1, TMEM185A, SLC25A39, PPP1R16A, TMEM260, TOLLIP, LONP1, GNA11, SENP5, DDHD2, NECTIN1, CD151, LAPTM4B, VWA8, TP53I13, RDX, IPMK, FAM91A1, ZNF511, BCL11A, RDH14, VPS51, TSC22D2, GFER, PRRC2A, MRI1, PREB, INO80E, FAM53A, PRR7, NDUFAF6, HNRNPLL, TM7SF2, ARL5A, G6PD, FADS3, KCNQ2, KIF5A, ZNF385A, FKRP, AGFG2, CRY2, YJEFN3, LAMB2, NENF, EHMT1, TRIR, ZNF503, VAC14, ELAC2, ADPGK, FGFR1, SLC2A4RG, HERPUD2, TOB2, ASB6, NF2, MIMS2, CCDC85B, ITPKB, ZNF333, ETNK2, AEBP1, ARHGAP17, BAZ2A, RNF130, CCNF, REPIN1, MAP3K4, HOMER3, GPSM1, ZNF263, IRF2BP1, SCRIB, HDAC3, RECK, ENDOD1, GAMT, PALD1, GRM7, ANKRD36B, SNF8, OVCA2, NR2F6, GMEB2, CHUK, ARHGAP35, TAF6L, MCM3AP, HIC2, VAPA, RAP1GAP2, GUK1, DIP2A, YWHAH, TPGS1, GNAO1, CAPN10, AKAP1, NMB, LZTS3, ZMAT1, CACTIN, RTL6, TMEM120B, HEBP1, PDSS1, DOHH, TP73, PGRMC1, ZNF804A, AGPAT2, MTMR14, B4GALT1, LRP5, ZNF688, CRELD2, EID2B, PLD6, KDM1A, SIRT7, P4HB, SHD, NOA1, SLC22A17, SYVN1, INCENP, SEZ6, ACOT1, DCAF10, EMC8, SAMD1, USP22, SBF2, ANKRD54, ITSN2, SPG21, POLR2D, PRAF2, EBF4, REXO4, TSEN54, AKIRIN1, FGFBP3, RABL6, GADD45G, GPC1, EPDR1, GAK, FHL1, SLC29A4, NLGN2, TMEM52, PTPN23, EPB41, PUS1, SERPINE2, AUH, FOXO3B, CTDNEP1, EBPL, ZNF362, SENP6, CDIPT, SH3TC1, RFLNB, KLF13, EIF4EBP2, MAPKAPK5, LRRC8C, GPT2, NAA30, MPST, TMEM263, FBXL15, AK3, CHD3, BRD9, P3H1, PPP2R5E, CFAP410, COL4A2, TIAM1, TMEM63B, DNAJC25, ARMC5, DR1, ARSB, SBF1, FBXL20, TRIB3, CRAT, DPH7, MMP24OS, SEC24B, CDC25A, C1orf115, PDK1, TRPM4, TSPYL5, ZSWIM8, ZC3H6, SPATA2L, CRMP1, CCDC102A, ACTN4, IL17RC, NDOR1, UCK2, TPCN1, SRSF4, ABHD8, RP9, E2F4, TUSC2, TMEM268, RIMS3, RNF144A, COX5A, VSTM4, BOC, AP2A1, RELL2, MTDH, TMOD1, DAPK3, FAM50A, PLPP3, CHST3, PRELID2, KLHDC2, TPM4, ZNF416, PPP1R35, JPH3, DUSP28, PPP3R1, ADAM15, C5orf24, STIMATE, MEN1, HAND1, RERE, NICOL1, ATRIP, MTCH1, LMBR1, APC2, RRAGA, RAB11FIP4, TM6SF2, PKIA, ZNF219, EFHD2, TSEN34, NCKIPSD, RRAGD, CAPRIN1, TXNL4A, FCSK, PJVK, TMEM198, ATAD3A, FAM219B, ZNF335, TSR3, FUBP3, SCNN1D, BAG3, PHYKPL, TFEB, PXMP2, EFNA3, KDM4B, CCM2, ACSS2, CHST8, MZT2A, GRK5, AFG3L2, MRPS26, SMARCD3, SNX3, GRAMD1A, ATP5F1D, PTGES2, PTK7, MCF2L, POMT2, STK25, ARF5, EIF4A3, SRM, FBLN1, ETS2, RAPGEF1, HOOK2, PLXNA3, HIRA, ATPAF1, WIPI2, SERPINA1, MCOLN1, TPRN, GCH1, C1orf122, SNRNP70, JPH4, SYT5, TBCD, FAM219A, KRT10, TMEM250, MYEF2, MTA1, ZNF524, OSBPL5, TRABD, ANAPC2, LHFPL4, FBXO31, DSEL, RNF166, CHCHD10, ME1, ZC3HAV1L, ZDHHC8, SYMPK, ID1, HECTD3, ATP6V1E2, ATP8B2, OLFM2, TTBK2, CYC1, ERGIC1, VASP, FBRS, EHMT2, C17orf58, EEFSEC, FHL3, PLAGL2, ZNF467, B3GLCT, TICRR, SEMA4B, P2RY11, PODXL2, DMTN, FXN, SLC35E4, ZNF423, KLC1, SNAPC2, DIP2C, CTDP1, SLC22A5, LZTS1, DNAJB2, PRKAR1B, LRCH4, BCORL1, FBXO17, PIAS2, SURF1, VASH1, FIZ1, SLC25A42, PLEC, SLC9D1, CUL4A, POLDIP2, SCAP, DDR1, ZNF672, POMGNT1, CPT2, SIK3, SLC33A2, CDC42BPB, SPEG, C1orf35, ADIPOR1, METRN, GJC1, RHOB, ERF, MKRN1, CHST10, CNOT12, NLN, GTF3A, TBX3, ST8SIA2, NCOA5, SAV1, PCYOX1L, DOCK6, AGO1, PITHD1, INF2, UBQLN4, UNC13A, AKIRIN2, SLC6A8, PPARD, UVRAG, ZDHHC7, COG8, SLC67A1, UCN, TCEA2, GRK4, ATP13A1, KCTD5, MFSD12, TNK2, KMT2B, YEATS2, SLC27A1, ADRA2C, RAB11B, C15orf61, MRPL41, CMTM7, ATP1B3, ZNF746, TEPSIN, FBXL6, ARHGEF17, GDF15, TNFSF12, RGMB, TPBG, DND1, B4GALT7, TSPAN13, SRPX, PIM3, PGPEP1, VEGFB, TFE3, MIB2, LMTK2, NELFB, TBC1D16, ARHGAP33, ZNF513, UBE2Z, HACD1, CKB, UBFD1, PABPN1, RASL11B, TMEM62, TSC2, DAGLA, LRRFIP1, PITPNC1, OGFR, FBXL8, H6PD, TMUB1, GKAP1, LIMK1, NLRX1, SKIDA1, SIPA1, PALM3, VWCE, TTC13, TMEM145, CHIC2, IFRD2, DYNLL2, LAMP1, PRKX, KRABD3, MZT2B, EPN2, HLX, ZBTB45, KDM2B, CHGA, YDJC, GNB2, SOCS3, ABHD6, EPB41L1, PACS1, CNOT11, GPR37, PHLDA1, ARHGDIA, YIPF4, EIF5AL1, LRPPRC, TLN1, SRD5A3, DYRK1B, AKT1S1, ST3GAL4, ALKBH5, STRN4, P3H4, SYNGR3, HSF4, HSD11B1L, HLA-B, SIX3, CPLX1, SREBF1, MCRIP2, ATF6B, RAPGEFL1, AMDHD2, WDR86, ZDHHC5, FASN, SSH2, LRFN1, PROSER3, CDH24, ZC3H3, HMGN1, TP53INP1, HOXD9, BAG6, CTBP1, CBX2, MYO9B, CTXN1, TAF5, PRADC1, APOLD1, GAS2L1, PIGQ, DCLK2, NECTIN2, CUL9, SEZ6L, CLCN7, ARAP3, PDE6B, NAT14, NCOR1, FBXL12, B3GNT2, PLAC9, PTPRU, PPIF, SLBP, SRSF9, PRPSAP1, SELENOO, TNFRSF21, VPS4A, PEX14, CPXM1, LIPT2, PDZD4, SPEF1, DLST, LRFN4, LYNX1-SLURP2, TNFRSF1A, FAM131A, PFKL, PRKD2, MAPK11, FKBP4, BAHD1, DHX34, LRFN3, OGDHL, MAP4K2, RCC1L, SMYD2, XXYLT1, MARK2, KMT5B, SLC35E2B, FBXO2, UQCRFS1, ANGPTL4, CLUH, PCBP3, PALM, PIANP, AHCTF1, INPP5E, SFMBT1, IGFBP2, CYBA, ADCK2, ATF3, DPP7, FBXW4, TRIM11, RXRB, FKBP9, ARHGEF40, BRICD5, CCNI, MEGF8, ATG3, EI24, EGR1, TESC, KCMF1, CALY, UBE2S, RBPMS, RNF24, NAGPA, SMARCA4, SPIRE2, MBD6, PRKCSH, RNASET2, FNBP4, ENGASE, TMEM129, ACTN1, RMC1, AKT2, ZNF835, PPM1G, OLFM1, EIF2AK4, PAQR4, AFAP1, UBE2M, CLTB, CLBA1, KCTD17, ANKRD13B, SRC, GSK3A, LRRC3, FAM124A, NTRK1, PHF21B, FOXM1, MAP3K20, KIF26A, PTPDC1, CLTA, EVL, PAK4, DGAT1, MAP2K1, PIP4P1, CLIP2, PTPRS, SCAMP5, ZNF800, DMWD, TEX54, KLC2, PAQR7, RCN1, LTBP4, SAMD14, TSPYL2, HPCAL1, NFATC2IP, LY6G5B, TMEM203, LCAT, B4GALT2, AMER3, PTDSS2, USF2, POLG, FEM1A, SPATC1L, RCE1, TOMM40, MEF2A, WDR90, ATRN, INA, ITPRIP, ATP6V0A2, EIF5A, SPSB4, COL6A2, CORO6, PARP6, EDC4, GNG4, TRADD, PWWP2A, TUSC3, CDK17, SLC27A3, PLXNA2, ZFP28, KLHL11, SART1, USP14, CCDC74B, DVL2, FLYWCH1, NIPA2, PPP3CC, DCHS1, ZNF414, MAP2K4, HIP1R, LRRC20, CTSO, STK11, PLPP1, RAP1GAP, ARL2BP, RASL10B, ANKRD52, CRK, C6orf47, FBXO34, RPS6KA1, SRRM3, AP5B1, TERF2IP, NADK, PRRC2B, WASHC1, ZNF618, ATG4D, TBKBP1, FTH1, C11orf96, TM7SF3, CCNJL, PHLDA3, ESRRA, CARM1, LEMD3, CEP104, D2HGDH, SLC25A29, CUEDC1, SLC4A3, CHAMP1, CEBPG, EFNB1, SHISA5, RET, DAG1, CSNK1G2, TSKU, CAMK1, PPP1R16B, SH3GLB2, ANKRD13D, RPP25, BTG3, ERRFI1, GATA3, ARMC7, MSX2, MCAT, PCDHAC2, TONSL, VPS37B, ZNF536, NIPSNAP2, SSBP4, ADORA2B, GPAA1, PWWP3A, CCDC6, TLE3, TLE1, TP53I11, LYSMD1, KLHL17, POLRMT, GATAD1, AMH, SYT3, VAX2, HSPA12A, KCTD7, CPTP, ORAI3, DGKD, TRMT44, CADM4, CTSF, GPR137B, METTL26, FADS1, SPEN, REEP1, FAAP100, INSIG1, UAP1, EML3, SLC7A5, PLCG1, PANX1, CCDC78, DLX6, CMTM3, NACAD, SAMD11, DHRS11, STK40, TLCD1, BMP1, MGRN1, MRAP2, SLMAP, PTMS, RSAD1, BRI3, ZNF174, YBX2, PODXL, CSRNP2, TUBGCP3, KLF16, VGF, PKN1, TMEM51, SLC48A1, STBD1, DAZAP1, NUP153, HOMER2, CD47, MAST1, CCDC74A, SLC27A4, ATP1A3, RALY, CDK16, LENG8, QSOX2, RAI1, METTL9, HDAC7, NHSL3, CIZ1, ITPK1, SLC25A22, TOPBP1, NABP2, HDAC5, NEO1, CLASRP, DNM1, ACHE, TMEM132A, TENM4, POMGNT2, NPM3, REEP4, DHRS13, TPST1, UBE2G1, CAMTA2, WDR5, BICD2, CELF1, RNF145, ACOT2, BCL7C, NRBP2, PKDCC, WDR47, PNRC1, COG1, DNAJC30, EPHA2, SH3KBP1, FPGS, ZNF821, DOC2B, HNRNPD, SRD5A1, BCL7A, RIOX1, PTBP1, GADD45GIP1, TOP6BL, PPP1R12C, FSCN1, GOLPH3, MAGI1, PYURF, FBXO10, SF3A2, CDS2, SETD6, C3orf18, IDH2, KRABD2, ARHGAP10, TIPE1, TIMM29, MAP1S, MFGE8, GREB1, PFN1, HMGXB3, ZBTB34, SEPHS2, COP1, ELAVL3, STK10, KMT5A, PSMD3, TMIE, NGFR, UBE2D1, PLAAT1, KCNG1, RNPEPL1, SHF, CDC16, WIZ, SDC1, SHARPIN, METRNL, PCED1A, PIAS4, AP1S1, STX3, FRS3, RASA2, MXRA8, ATP6V1B1, CCDC106, SYK, SLC10A4, HOXC4, HNRNPUL1, MAP3K11, TTYH3, FBXL18, RNF115, FN3K, DENND6B, TCF3, GRB2, MAU2, PDCD2, PML, ATXN1L, DUSP1, ORAI2, MEX3A, ALK, PROSER1, TMEM185B, RANBP3, MBLAC1, TRAF7, CANT1, FBRSL1, DRD2, LRRC45, CARS2, HNRNPU, RAB35, MAPRE3, CERCAM, PHRF1, C1QL4, NPDC1, ZNF284, ITM2B, BMPR1A, PPP6R2, ZNF837, TMEM179, NCOR2, CARMIL3, PPM1D, SYNGR2, TXNRD2, RNF175, FJX1, SYTL1, EPAS1, MUS81, PDZD8, SDF2L1, PROS1, SLC2A8, TAOK2, EMILIN1, STARD10, PHLDB1, RING1, DNAJC1, EVA1B, ZMIZ2, SHC2, PHF13, RETREG2, NFIX, FAM110A, EEF1A2, PHF7, KHDC1, SRSF2, PRKCI, PGP, TRIO, HOXD3, SLC18A3, RBM20, CENPV, FBH1, CGREF1, TSLIG3C, MLLT1, MSI1, UROS, BTBD2, CCNG2, CPT1A, REX1BD, PTPMT1, GNPTG, NDST1, FDX1, TACO1, CAPN5, RTN2, YTHDC2, EHD3, RPS2, MED16, UBE3A, E2F7, S1PR2, CCDC136, ANKRD61, CRTC1, USP6NL, UBE2O, ZNRF1, ABHD17A, HSF1, SFPQ, HSBP1L1, TNNI2, HDGFL2, MZF1, PARP16, MYBL2, CDK9, CST3, FLNC, TXNDC11, ST6GALNAC5, PDE3B, CACNG4, ARHGEF18, TDRP, CARD19, PHLDA2, CHERP, CLCN2, SCAF1, ZNF358, CTIF, STUB1, GMIP, CAMSAP3, GOLM1, PPM1M, CD276, EMC10, ACAA1, U2AF2, ZFAND3, PTGER2, GATAD2A, DAB2IP, PDLIM4, CHRNB2, DEAF1, MGAT4B, ZYX, FZD2, CDKN2A, GTF2I, CIB2, TEAD2, PXN, LRP3, C11orf68, CXorf38, SUMO3, PLEKHF1, HEXB, KDSR, POMZP3, PARD6A, FBXW11, NRGN, NT5C1A, FBXL3, MAP2K3, THEM6, RECQL4, RNPEP, MAPK3, TTC9B, LAYN, YPEL2, R3HDM4, SLC38A10, ZNF783, TLNRD1, GOLIM4, SESN1, OSTM1, PBX4, PRR14, APLP1, ARF6, RALGAPA1, RNF10, NOMO2, DESI2, CROCC, DHX32, SIGMAR1, CENPA, FSTL3, ZNF764, FBXO7, FKBP8, ILKAP, LRP6, GAL, IGF2, CHRNA3, LMNB1, SORBS3, SLC30A5, ZBTB1, MAB21L2, WRNIP1, HASPIN, RCN2, CCNQ, KAZALD1, PRR36, HERC5, ZSWIM9, RAB26, ATXN7L3, GMDS, AP3B2, PSD, PLEKHG3, VAT1, KAT8, RAVER1, MRGBP, CERS4, FAM110B, MICU3, NFKBIA, GPC2, GLTP, GPR137, SMARCD1, TJP1, PAM, VASN, POM121, LEMD2, RNF220, CLN6, PTPA, CIT, SH3GL1, B4GALNT1, UPF1, DNM2, UNC119B, FLRT1, TYMS, RALBP1, C8orf82, LMNA, ZKSCAN2, REV1, SLC52A2, DMPK, LETM1, SERP2, ARHGEF12, TMEM175, TEX261, MARCKSL1, DVL3, PLEKHG5, EEF2, TOMM70, CPSF7, GADD45A, NES, ABHD3, ZNF428, DVL1, NOTCH3, PWWP2B, MMP28, SYN1, EFEMP2, PHETA1, PRKCG, PRRT4, JMJD8, ZNF580, GATA2, HAGH, RAB5IF, DIRAS1, CPNE2, TSPAN17, SMARCB1, SHISA4, ZDHHC1, MPZL1, XAB2, BTBD1, REEP2, CYSRT1, MSRB2, ZDHHC3, GRM8, ACAP3, TPRG1L, TRIM8, SOX12, POLR3H, FAAP20, ACAP2, SUDS3, RADIL, ARL8A, RRAS, CORO2A, SEMA6C, EEF2K, CXXC5, SNAPC4, MAPKAPK2, GTF2E2, PLEKHO1, PSPC1, RASSF3, CLSTN3, TOR3A, SENP3, SUFU, MRPL23, DGKQ, ROR2, PPP2R5B, NSD3, NCBP2AS2, MAF1, MED12, ANKMY1, UBE2J1, CD248, TSC22D4, COL4A1, PLEKHA4, UBQLN2, ZNF768, MTA2, RRP36, INAFM1, CBX6, GSR, ECI1, DENND4B, FAM53B, ARHGAP31, MAST3, CFAP77, SERP1, STARD7, LPCAT4, MAP2K5, CHRNB4, SMKR1, ZNHIT2, NSMF, PXDN, BAX, GLT8D1, NCLN, BEND7, SLC43A2, ZNF526, DRGX, DTNB, IQCJ-SCHIP1, MIDN, METTL27, CIC, EPHB4, AP2A2, CLPTM1, HGSNAT, TBX2, RAC3, DUSP8, CRYL1, BLOC1S3, ADGRL1, SACK1D, MMD, SMARCC1, MAP1LC3A, FAM163A, UBE2J2, PEA15, UNC5B, FOXP4, ENHO, TSPAN5, DALRD3, MOGS, MLEC
